Source: Rummagene, which extracts columns of genes from supplementary tables. Genes are given as human symbols even where the study used another organism, and not in the table's order.

Genes (10): HSPA1A TLR7 TLR1 TLR4 TLR2 TLR8 TLR10 TLR9 TLR3 TLR6
Column: antibiotics-10-01285.nxml--HSP_TLR
Caption: of these, HSP90, HSP70, and HSP27 are the most studied in heat-stressed animals [66] (**Table 2**)  Characterization of heat shock proteins (HSP) and Toll-like receptors (TLR) activated during heat stressHSP90HSP70HSP27TLR1TLR2TLR3TLR4TLR6TLR7TLR8TLR9TLR10

Paper: PMC8615052
